Paper: PMC8195639
Gene lists read by software from the paper's tables and supplementary files (Rummagene). Names were converted to human gene symbols, whatever the organism studied; row order is not kept.

Column: JIR2021-5574176.nxml--Gene
Caption: with the amplification of MEX3A. Among these genes, LAMTOR2 had the most frequent alterations (**Table 2**)  The expression of 771 related genes with MEX3A in cBioPortalLAMTOR2RAB25UBQLN4LMNASSR2ARHGEF2RXFP4KHDC4SEMA4ASLC25A44SCARNA4SNORA80ESYT11RIT1PMF1PMF1-BGLAPGON4LBGLAPPAQR6SMG5CCT3GLMPTMEM79VHLLASH1L-AS1DAP3MSTO1YY1AP1MSTO2PTSACCASH1LC1ORF61RHBGPOU5F1P4LRRC71TRIM46DPM3EFNA1GBAGBAP1KRTCAP2MTX1MUC1SLC50A1THBS3ARHGEF11HDGFINSRRISG20L2MRPL24NTRK1PEAR1PRCCRRNAD1SH2D2AFAM189BSCAMP3CLK2FDPSHCN3PKLRRUSC1RUSC1-AS1IQGAP3MEF2DCRABP2CYCSP52ETV3ETV3LEFNA4ZBTB7BADAM15DCST1DCST1-AS1DCST2EFNA3BCANGPATCH4HAPLN2NAXENESTTC24FCRL4FCRL5CKS1BFLAD1LENEPADARKCNN3PBXIP1PMVKPYGO2SHC1CD5LFCRL1FCRL2FCRL3KIRREL1CHRNB2SHETDRD10UBE2Q1CREB3L4CRTC2DENND4BJTBRAB13RPS27SLC39A1NUP210LCD1ACD1BCD1CCD1DCD1ELINC01704OR10K2OR10T2IL6RC1ORF189C1ORF43HAX1TPM3UBAP2LOR10K1OR10R2GATAD2BSLC27A3PSMD4AQP10ATP8B2C2CD4DC2CD4D-AS1LINGO4MRPL9OAZ3RORCTDRKHTHEM5INTS3SNAPINLYSMD1PIP5K1ASCNM1TMOD4TNFAIP8L2TNFAIP8L2-SCNM1VPS72MNDALCE2BLCE2CLCE2DTHEM4SEMA6CILF2NPR1OR10X1OR10Z1OR6K6OR6N1OR6N2OR6P1OR6Y1TCHHTCHHL1CGNPLEKHO1VPS45ZNF687LCE3ALCE3BLCE3CLCE3DLCE3EHORMAD1CHTOPANP32EAPH1AC1ORF54CA14CIARTMRPS21POGZNBPF18PRPTNS100A10S100A11ANXA9MINDY1PRUNE1GOLPH3LCRCT1LCE5ACELF3RIIAD1S100A1S100A13S100A14TUFT1C1ORF68LCE2ALCE4AACKR1AIM2CADM3CADM3-AS1FCER1AIFI16OR10J3OR6K2OR6K3PYHIN1SPTA1GABPB2OTUD7BPI4KBPSMB4RFX5S100A2SELENBP1SNX27CRNNPRPF3ADAMTSL4ADAMTSL4-AS1MCL1KPRPLCE1FS100A16BNIPLC1ORF56CDC42SE1CERS2MLLT11FLGFLG-AS1FLG2CTSSENSALCE1ALCE1BLCE1CLCE1DLCE1ELCE6ASPRR2CMTMR11SF3B4ARNTCTSKECM1FALECRPRD2SETDB1TARS2HRNRS100A3S100A4S100A5S100A6OR10J1OR10J5LOC101928009SMCPSPRR2GSV2APGLYRP4S100A12S100A8S100A9SPRR2ASPRR2BSPRR2ESPRR2FAPCSS100A7S100A7AS100A7L2LELP1LORPGLYRP3PRR9SPRR2DNOTCH2DUSP23LMOD1TIMM17ASPRR1BSPRR4SRGAP2DIVLSPRR1ASPRR3LY9ACP6ANKRD20A12PANKRD34AANKRD35BCL9BOLA1CD160CHD1LEMBP1FAM72BFAM72DFCGR1AFCGR1BFCGR1CPFMO5GJA5GJA8GNRHR2GPR89AGPR89BHIST2H2AA3HIST2H2ABHIST2H2ACHIST2H2BAHIST2H2BCHIST2H2BEHIST2H2BFHIST2H3AHIST2H3DHIST2H4AHJVITGA10LINC00623LINC00624LINC00869LINC01138LINC02591LIX1LLOC102723769LOC653513LOC728989LSP1P5NBPF10NBPF11NBPF12NBPF13PNBPF14NBPF15NBPF17PNBPF20NBPF25PNBPF8NBPF9NOTCH2NLANUDT17PDE4DIPPDIA3P1PDZK1PDZK1P1PEX11BPFN1P2PIAS3POLR3CPOLR3GLPPIAL4APPIAL4DPPIAL4EPPIAL4GPRKAB2RBM8ARNF115SEC22BSRGAP2-AS1TXNIPELF3PIK3C2BCFAP45CRPFCRL6IGSF9SLAMF8SLAMF9SNHG28TAGLN2VSIG8FAM72CADAMTS4APOA2ARHGAP30B4GALT3CFAP126DEDDDUSP12F11RFCER1GFCGR2AFCGR2BFCGR2CFCGR3AFCGR3BFCRLAFCRLBHSPA6HSPA7ITLN2KLHDC9LOC101928372MPZNDUFS2NECTIN4NIT1NR1I3PCP4L1PFDN2PPOXRPL31P11SDHCTOMM40LTSTD1UFC1USF1USP21ATP1A2RNPEPLINC01133PPP1R15BCD48SLAMF7ATP1A4IGSF8KCNJ10KCNJ9MDM4PIGMATF6CD244ITLN1LOC101928404OLFML2BRGS4RGS5SHISA4SLAMF1LINC01142METTL11BCASQ1CENPLDARS2DCAF8GAS5GAS5-AS1IPO9LINC00628PEA15RC3H1SERPINC1SNORD44SNORD47SNORD74SNORD75SNORD76SNORD77SNORD78SNORD79SNORD80SNORD81ZBTB37C1ORF226CCDC190LOC100422212NUF2SH2D1BSPATA46UAP1UHMK1LAMC2NMNAT2ASTN1BLACAT1FLJ31356CD84DDR2HSD17B7LRRN2NOS1APSLAMF6FMO2FMO3FMO6PGORABKIFAP3MROH9PRRX1ANGPTL1FA [...]
Genes (645): ABL2, ACKR1, ACP6, ACTN2, ADAM15, ADAMTS4, ADAMTSL4, ADAR, ADCY10, ADORA1, AGT, AIM2, ALDH9A1, ANGPTL1, ANKRD34A, ANKRD35, ANKRD45, ANP32E, ANXA9, APCS, APH1A, APOA2, APOBEC4, AQP10, ARHGAP30, ARHGEF11, ARHGEF2, ARID4B, ARL8A, ARNT, ARPC5, ASH1L, ASTN1, ATF6, ATP1A2, ATP1A4, ATP1B1, ATP2B4, ATP8B2, AXDND1, B3GALT2, B4GALT3, BABAM2, BCAN, BCL9, BGLAP, BLACAT1, BLZF1, BNIPL, BOLA1, BRINP2, BRINP3, BTG2, C2CD4D, CA14, CACNA1E, CADM3, CAPN9, CASQ1, CCDC181, CCDC190, CCT3, CD160, CD1A, CD1B, CD1C, CD1D, CD1E, CD244, CD247, CD48, CD5L, CD84, CDC42SE1, CDC73, CDK18, CELF3, CENPL, CEP350, CERS2, CFAP126, CFAP45, CGN, CHD1L, CHI3L1, CHIT1, CHRM3, CHRNB2, CHTOP, CIART, CKS1B, CLK2, CNTN2, COG2, COLGALT2, COP1, COPA, CRABP2, CRB1, CRCT1, CREB3L4, CREG1, CRNN, CRP, CRTC2, CSRP1, CTSE, CTSK, CTSS, DAP3, DARS2, DCAF6, DCAF8, DCST1, DCST2, DDR2, DEDD, DENND1B, DENND4B, DHX9, DNM3, DPM3, DPT, DSTYK, DUSP12, DUSP23, DYRK1B, ECM1, EDARADD, EDEM3, EFNA1, EFNA3, EFNA4, ELF3, ELK4, ENSA, ENTREP3, ERO1B, ETNK2, ETV3, ETV3L, F11R, F5, FAM163A, FAM20B, FAM78B, FBL, FCER1A, FCER1G, FCGR1A, FCGR2A, FCGR2B, FCGR2C, FCGR3A, FCGR3B, FCRL1, FCRL2, FCRL3, FCRL4, FCRL5, FCRL6, FCRLA, FCRLB, FDPS, FLAD1, FLG, FLG2, FMO1, FMO2, FMO3, FMO4, FMO5, FMOD, FOSL2, GABPB2, GATAD2B, GBA1, GGPS1, GJA5, GJA8, GLMP, GLRX2, GLUL, GMFG, GOLPH3L, GOLT1A, GON4L, GORAB, GPA33, GPATCH4, GPHRA, GPHRB, GPR137B, GPR161, GPR37L1, GPR52, H2AC18, H2AC20, H2AC21, H2BC18, H2BC21, H3C13, H3C15, H4C14, HAPLN2, HAX1, HCN3, HDGF, HEATR1, HJV, HMCN1, HORMAD1, HRNR, HSD17B7, HSPA6, IER5, IFI16, IFNL2, IFNL3, IFNL4, IGSF8, IGSF9, IL6R, ILDR2, ILF2, INSRR, INTS3, IPO9, IQGAP3, ISG20L2, ITGA10, ITLN1, ITLN2, IVL, IVNS1ABP, JTB, KCNJ10, KCNJ9, KCNN3, KHDC4, KIAA0040, KIAA1614, KIFAP3, KIRREL1, KISS1, KLHDC8A, KLHDC9, KLHL20, KLRF2, KPRP, KRTCAP2, LAMC1, LAMC2, LAMTOR2, LAX1, LCE1A, LCE1B, LCE1C, LCE1D, LCE1E, LCE1F, LCE2A, LCE2B, LCE2C, LCE2D, LCE3A, LCE3B, LCE3C, LCE3D, LCE3E, LCE4A, LCE5A, LCE6A, LELP1, LEMD1, LENEP, LGALS8, LGR6, LHX4, LHX9, LINGO4, LIX1L, LMNA, LMOD1, LMX1A, LRATD1, LRRC52, LRRC71, LRRN2, LY9, LYSMD1, MAEL, MCL1, MDM4, MED29, MEF2D, METTL13, METTL18, METTL25B, MGST3, MINDY1, MLLT11, MNDA, MPC2, MPZ, MPZL1, MR1, MROH9, MRPL24, MRPL33, MRPL9, MRPS21, MSTO1, MT1HL1, MTMR11, MTR, MTX1, MUC1, MYBPH, MYOC, MYOG, NAV1, NAXE, NBPF10, NBPF11, NBPF12, NBPF14, NBPF15, NBPF20, NBPF8, NBPF9, NCCRP1, NCF2, NCSTN, NDUFS2, NECTIN4, NEK7, NES, NFASC, NHLH1, NIBAN1, NID1, NIT1, NME7, NMNAT2, NOS1AP, NOTCH2, NOTCH2NLA, NPHS2, NPL, NPR1, NR1I3, NTMT2, NTRK1, NUAK2, NUCKS1, NUDT17, NUF2, NUP210L, OAZ3, ODR4, OLFML2B, OR10J1, OR10J5, OR10K1, OR10K2, OR10R2, OR10T2, OR10X1, OR10Z1, OR6K2, OR6K3, OR6K6, OR6N1, OR6N2, OR6P1, OR6Y1, OTUD7B, PAF1, PAPPA2, PAQR6, PAX8, PBX1, PBXIP1, PCP4L1, PDC, PDE4DIP, PDZK1, PEA15, PEAR1, PEX11B, PEX19, PFDN2, PGLYRP3, PGLYRP4, PHF12, PHLDA3, PI4KB, PIAS3, PIGC, PIGM, PIK3C2B, PIP5K1A, PKLR, PLA2G4A, PLB1, PLEKHA6, PLEKHG2, PLEKHO1, PM20D1, PMF1, PMF1-BGLAP, PMVK, POGK, POGZ, POLR3C, POLR3GL, POU2F1, POU5F1B, PPFIA4, PPIAL4A, PPIAL4D, PPIAL4E, PPIAL4G, PPOX, PPP1CB, PPP1R12B, PPP1R15B, PRCC, PRG4, PRKAB2, PRPF3, PRR9, PRRC2C, PRRX1, PRUNE1, PSMB4, PSMD4, PTGS2, PTPN7, PYGO2, PYHIN1, QSOX1, RAB13, RAB25, RAB29, RABGAP1L, RALGPS2, RASAL2, RBBP5, RBKS, RBM8A, RC3H1, RCSD1, REN, RFX5, RGL1, RGS1, RGS13, RGS16, RGS2, RGS4, RGS5, RGS8, RGSL1, RHBG, RHEX, RIIAD1, RIT1, RNASEL, RNF115, RNF2, RNPEP, RO60, RORC, RPRD2, RPS16, RPS27, RPTN, RUMY1, RUMY2, RUMY3, RUMY4, RUSC1, RXFP4, RXRG, RYR2, S100A1, S100A10, S100A11, S100A12, S100A13, S100A14, S100A16, S100A2, S100A3, S100A4, S100A5, S100A6, S100A7, S100A7A, S100A8, S100A9, SAMD4B, SCAMP3, SCNM1, SCYL3, SDHC, SEC16B, SEC22B, SELE, SELENBP1, SELL, SELP, SEMA4A, SEMA6C, SERPINC1, SETDB1, SF3B4, SFT2D2, SH2D1B, SH2D2A, SHC1, SHCBP1L, SHE, SHISA4, SLAMF1, SLAMF6, SLAMF7, SLAMF8, SLAMF9, SLC19A2, SLC25A44, SLC26A9, SLC27A3, SLC39A1, SLC41A1, SLC45A3, SLC4A1AP, SLC50A1, SLC60A1, SLC9C2, SMCP, SMG5, SMG7, SNAPIN, SNRPE, SNX27, SOAT1, SOX13, SPATA46, SPRR1A, SPRR1B, SPRR2A, SPRR2B, SPRR2D, SPRR2E, SPRR2F, SPRR2G, SPRR3, SPRR4, SPTA1, SRGAP2, SRGAP2B, SRGAP2C, SSR2, STX6, SUCO, SUGCT, SUPT7L, SV2A, SWT1, SYCN, SYT11, TADA1, TAGLN2, TARS2, TBCE, TBX19, TCHH, TCHHL1, TDRD10, TDRD5, TDRKH, TEDDM1, TEX35, TEX50, THBS3, THEM4, THEM5, TIMM17A, TIPE2, TIPRL, TMCC2, TMEM183A, TMEM79, TMEM81, TMOD4, TNFAIP8L2-SCNM1, TNFSF18, TNFSF4, TNNI1, TNR, TOMM40L, TOR1AIP1, TOR1AIP2, TOR3A, TPM3, TPR, TRIM46, TRMT1L, TSACC, TSEN15, TSTD1, TTC24, TUFT1, TXNIP, UAP1, UBAP2L, UBE2Q1, UBE2T, UBQLN4, UCHL5, UCK2, UFC1, UHMK1, USF1, USP21, VAMP4, VANGL2, VHLL, VPS45, VPS72, VSIG8, XCL1, XCL2, YY1AP1, ZBED6, ZBTB37, ZBTB7B, ZC3H11A, ZFP36, ZNF648, ZNF687, ZP4
